Paper: PMC10031935
Source: Rummagene, which extracts columns of genes from supplementary tables. Genes are given as human symbols even where the study used another organism, and not in the table's order.

Column: 13058_2023_Article_1631.nxml--Unnamed_0
Caption: and adjusted Cox regression analysis with either OS or PFS as end point (Table **2**)  Cox regression Hazard ratios for serum protein levels, in relation to survivalSerum proteinADACASP8CAIXCD244CD8ACSF-1FasLIL-6IL-8IL-10MCP2MUC16TFNSFR4
Genes (9): ADA, CA9, CASP8, CD244, CD8A, CSF1, IL10, IL6, MUC16
